Paper: PMC4266212
Gene lists read by software from the paper's tables and supplementary files (Rummagene). Names were converted to human gene symbols, whatever the organism studied; row order is not kept.

Column: 12865_2014_61_MOESM1_ESM.xlsx-Gene_Lists_with_catagories-GeneName; 12865_2014_61_MOESM1_ESM.xlsx-Sheet2-GeneName
Genes (937): A2M ABCA7 ABCB1 ABI3BP ACAN ACE ACP5 ACTB ACTG1 ACTN1 ACTN2 ACTN3 ACTN4 ADA ADA2 ADAM15 ADAM8 ADAMTS13 ADAMTS4 ADAR ADCYAP1 ADIPOQ ADM ADRB2 AGRN AGT AGTR1 AHSG AIF1 AIM2 AKT1 ALB ALDOA ALOX5 ALYREF AMPD1 ANGPT1 ANGPTL2 ANP32B ANXA1 ANXA2 ANXA3 ANXA5 APCS APOA2 APOA4 APOB APOE APOH AQP4 ARHGAP45 ARID4B ASPN ATG5 ATIC ATM ATP6AP1 ATP6V0A1 ATP6V0A2 ATP6V0A4 ATP6V0B ATP6V0C ATP6V0D1 ATP6V0D2 ATP6V0E1 ATP6V0E2 ATP6V1A ATP6V1B1 ATP6V1B2 ATP6V1C1 ATP6V1C2 ATP6V1D ATP6V1E1 ATP6V1E2 ATP6V1F ATP6V1G1 ATP6V1G2 ATP6V1G3 ATP6V1H ATRIP B2M B4GALT1 BAK1 BANK1 BAX BBC3 BCL2 BCL2L1 BCL6 BID BIRC5 BLK BLTP1 BLTP3A BMP7 BSG BST2 BTK BTLA C1QA C1QB C1QC C1R C1S C2 C3 C4A C4B C4BPA C5 C5AR1 C6 C7 C8A C8B C8G C9 CA3 CACNA1A CALCA CALCRL CALR CASC3 CASP1 CASP7 CASP8 CAST CAT CBLB CCDC3 CCL13 CCL17 CCL18 CCL19 CCL2 CCL20 CCL21 CCL26 CCL3 CCL3L1 CCL3L3 CCL4 CCL5 CCN1 CCN2 CCR1 CCR2 CCR3 CCR4 CCR5 CCR6 CCRL2 CD14 CD163 CD19 CD1A CD1C CD1D CD2 CD200 CD22 CD24 CD244 CD247 CD27 CD274 CD28 CD36 CD38 CD4 CD40 CD40LG CD44 CD47 CD48 CD5 CD55 CD58 CD59 CD6 CD68 CD69 CD70 CD72 CD74 CD80 CD86 CD8A CDH11 CDK6 CDKN1A CDKN2A CENPE CFB CFH CFLAR CHGA CHI3L1 CHI3L2 CIITA CILP CLEC4C CLEC7A CLU CMA1 CNMD COL11A1 COL14A1 COL18A1 COL1A1 COL2A1 COL5A2 COL7A1 CORO1A CPA6 CPVL CR1 CR1L CR2 CREB1 CREBBP CREG1 CREM CRH CRP CRYAB CSF1 CSF1R CSF2 CSF3 CSGALNACT1 CST3 CSTB CTLA4 CTSA CTSB CTSD CTSG CTSK CTSL CX3CL1 CX3CR1 CXCL1 CXCL10 CXCL11 CXCL12 CXCL16 CXCL5 CXCL6 CXCL8 CXCL9 CXCR1 CXCR2 CXCR3 CXCR4 CXCR5 CXCR6 CYP11B2 CYP17A1 CYP1A1 CYTL1 DDIT3 DDR1 DDX39B DEFA3 DKK1 DLL1 DNASE1 DNASE1L3 DNASE2 DNMT1 DNMT3B DNTT DPP4 DUSP1 EDN1 EEF1A2 EGF EGFR EGR1 EIF2AK2 EIF4E ELANE ENG ENO1 ENPP1 EPO EPSTI1 EPX ERBB2 ERBB3 ESR1 ETS1 ETS2 EXOC4 F11 F2 F2R F2RL1 F3 F5 FADD FAM167A FAS FASLG FCER1G FCGR1A FCGR2A FCGR2B FCGR2C FCGR3A FCGR3B FCGRT FCRL3 FGA FGB FGF1 FGF2 FGF8 FGFR1 FLG FLNA FLT1 FLT4 FMOD FN1 FNDC1 FOLR2 FOS FOXJ1 FPR1 FSTL1 FTL FURIN GADD45A GAS6 GDF5 GDNF GFAP GHR GIMAP5 GNAQ GNRH1 GNS GOLGB1 GP1BA GP6 GPC4 GPER1 GPI GPNMB GPRIN1 GRIN2A GRIN2B GSN GSTM1 GZMB H1-0 H1-4 H2AB1 H2AB2 H2AC1 H2AC11 H2AC12 H2AC14 H2AC18 H2AC20 H2AC21 H2AC25 H2AC4 H2AC6 H2AC7 H2AJ H2AX H2AZ1 H2AZ2 H2BC1 H2BC11 H2BC12 H2BC13 H2BC14 H2BC15 H2BC17 H2BC18 H2BC21 H2BC26 H2BC3 H2BC5 H2BC9 H2BW1 H3-3A H3-4 H3-5 H3C1 H3C15 H4C1 H4C13 H4C7 HAMP HAVCR2 HBB HBQ1 HDAC1 HGF HIC2 HIF1A HLA-A HLA-B HLA-C HLA-DMA HLA-DMB HLA-DOA HLA-DOB HLA-DPA1 HLA-DPB1 HLA-DQA1 HLA-DQA2 HLA-DQB1 HLA-DRA HLA-DRB1 HLA-DRB3 HLA-DRB4 HLA-DRB5 HLA-E HMGB1 HMGB2 HMOX1 HNRNPA2B1 HOXD9 HPSE HRAS HSD11B2 HSF1 HSP90AA1 HSP90AB1 HSP90B1 HSPA1A HSPA1B HSPA5 HSPA8 HSPD1 HTR2A HTR4 HTRA1 ICA1 ICAM1 ICAM3 ICOS ICOSLG IDO1 IFIT1 IFIT2 IFIT3 IFNA1 IFNA2 IFNAR1 IFNB1 IFNG IFNGR1 IGF1 IGF1R IKBKB IKBKE IKZF1 IKZF3 IKZF4 IL10 IL10RA IL11 IL12A IL12B IL13 IL15 IL15RA IL16 IL17A IL17B IL17D IL17F IL17RA IL17RC IL18 IL18BP IL19 IL1A IL1B IL1RN IL2 IL20 IL21 IL22 IL22RA1 IL23A IL23R IL27 IL2RA IL3 IL32 IL33 IL33R IL34 IL37 IL4 IL4I1 IL4R IL5 IL5RA IL6 IL6R IL6ST IL7 INHBA INS IRAK1 IRF1 IRF3 IRF5 ITGA1 ITGA2B ITGAL ITGAM ITGAV ITGAX ITGB1 ITGB2 ITGB3 ITIH4 ITPA ITPR3 JAG1 JAM3 JAZF1 JCHAIN JUN KCNA3 KCTD11 KDR KIR2DL3 KIR2DS2 KIT KLRC1 KLRC2 KLRC3 KLRD1 KLRK1 KNG1 LAIR2 LAMA5 LAPTM5 LAT LCK LCN2 LECT2 LEP LGALS1 LGALS3 LGALS8 LGALS9 LILRA3 LILRB2 LPL LRBA LRG1 LRP1 LRRC18 LTA LTB LTB4R LTF LTK LY6E LY9 LY96 MACROH2A1 MACROH2A2 MAGEB2 MAP2K6 MAP2K7 MAP3K5 MAP3K8 MAPK1 MAPK14 MAPK3 MAPK8 MAPK9 MBL2 MBP MCL1 MDH1 MDK MEFV MERTK MET METAP2 MFAP4 MFGE8 MICA MICB MIF MITF MMP1 MMP12 MMP13 MMP14 MMP19 MMP2 MMP28 MMP3 MMP7 MMP8 MMP9 MNDA MOK MPO MPZ MRPL21 MRPL48 MS4A1 MS4A2 MST1R MTHFR MTOR MTR MX1 MYD88 MYO9B NAF1 NAGA NAMPT NAT2 NCAM1 NEDD8 NEDD9 NEGR1 NELFCD NELL1 NFE2L2 NFKBIA NFKBIL1 NGF NKX2-5 NLRP1 NLRP3 NOD1 NOD2 NOS2 NOS3 NOTCH1 NOTCH4 NR2C1 NR3C1 NRP1 NTN1 NTNG2 OAS1 OASL OLAH OLIG3 OSCAR OSM P2RX7 PADI2 PADI4 PARP1 PBX1 PCNA PDCD1 PDCD5 PDGFRB PDHA1 PECAM1 PENK PF4 PFN1 PGF PGK1 PHRF1 PIK3CD PIK3CG PIN1 PKM PLA2G2A PLA2G3 PLA2G4A PLA2G6 PLA2G7 PLAT PLAU PLCG2 PLG PLOD1 PLP1 PLPPR2 PLXDC2 PMP2 PMP22 PNLIP POLR1G POMC POU2AF1 PPARG PPIA PPP2CB PPT1 PRDM1 PRF1 PRG4 PRKCA PRKCD PRKCH PRKCQ PRKDC PRL PROC PROCR PROS1 PRRC2A PRTN3 PSME3 PTAFR PTEN PTGDS PTGER2 PTGER4 PTGES PTGS1 PTGS2 PTMA PTPN22 PTPRC PXK PYGM QSOX1 RAB11FIP5 RAB4A RAB5A RAC1 RAMP2 RASGRP1 RASGRP3 RC3H1 REL REN RETN RHOA RIGI RNF7 RO60 ROBO1 ROBO2 ROCK1 ROCK2 RORA RPL6 RPL7 RPLP0 RPLP1 RPLP2 RPS17 RYR1 S100A10 S100A4 S100A8 S100A9 S1PR1 S1PR2 S1PR3 SAA1 SAA2 SAG SALL3 SDC3 SDCBP SELE SELENBP1 SERPINA1 SERPINA5 SERPINB5 SERPINC1 SERPINF2 SERPING1 SERPINH1 SFRP1 SFTPD SH2B2 SH2D1A SH2D2A SIAE SIGIRR SIGLEC1 SLAMF1 SLAMF6 SLAMF7 SLC11A1 SLC15A4 SLC19A1 SLC22A4 SLC4A1 SLC5A11 SNRNP70 SNRPA SNRPB SNRPB2 SNRPC SNRPD1 SNRPD2 SNRPD3 SNRPE SNRPF SNRPN SOCS1 SOCS3 SOCS6 SP100 SPACA7 SPHK2 SPP1 SRC SSB SSRP1 SST ST6GAL1 ST6GALNAC4 STAB1 STAT1 STAT3 STAT4 STAT6 STEAP4 STIM1 STOM STX7 SUMO1 SUMO4 SYK SYVN1 TAC1 TAP2 TCIRG1 TCN2 TDP2 TEK TF TFPI TFRC TGFB1 TGFB2 TGFB3 TGFBI TGFBR1 TGFBR2 TGM2 THBS1 THBS2 THPO TIMD4 TIMELESS TIMP1 TIMP3 TIRAP TLR2 TLR3 TLR4 TLR5 TLR7 TLR8 TLR9 TNF TNFAIP1 TNFAIP3 TNFAIP6 TNFRSF10B TNFRSF10D TNFRSF11A TNFRSF11B TNFRSF12A TNFRSF13B TNFRSF13C TNFRSF14 TNFRSF17 TNFRSF1A TNFRSF1B TNFRSF25 TNFRSF4 TNFRSF6B TNFRSF9 TNFSF10 TNFSF11 TNFSF12 TNFSF13 TNFSF13B TNFSF14 TNFSF15 TNFSF4 TNIP1 TNIP3 TNPO3 TNRC6A TNXB TP53 TRAF1 TRAF5 TRAF6 TREX1 TRIM21 TRIM68 TRPV4 TTR TUBB6 TXN TYK2 TYMP UBE2L3 VAV1 VCAM1 VDR VEGFA VEGFB VEGFC VIM VIP VIPR1 VTN VWF WDFY4 WIF1 WNT1 XBP1 XKR6 XRCC1 XRCC3 XRCC4 XRCC5 XRCC6 YWHAQ ZFP36 ZNF823

Column: 12865_2014_61_MOESM1_ESM.xlsx-Sheet2-CASP1
Genes (26): CCL2 CD14 CREBBP CXCL10 FAS FCGR2A FCGR3A FCGR3B FOS IFNG IL10 IL12B IL1B IL23A JUN LY96 MBL2 NOS2 PTGS2 STAT1 TGFB1 TLR2 TLR4 TLR9 TNF YWHAQ

Column: 12865_2014_61_MOESM1_ESM.xlsx-Sheet3-Gene_names_primary
Genes (934): A2M ABCA7 ABCB1 ABI3BP ACAN ACE ACP5 ACTB ACTG1 ACTN1 ACTN2 ACTN3 ACTN4 ADA ADA2 ADAM15 ADAM8 ADAMTS13 ADAMTS4 ADAR ADCYAP1 ADIPOQ ADM ADRB2 AGRN AGT AGTR1 AHSG AIF1 AIM2 AKT1 ALB ALDOA ALOX5 ALYREF AMPD1 ANGPT1 ANGPTL2 ANP32B ANXA1 ANXA2 ANXA3 ANXA5 APCS APOA2 APOA4 APOB APOE APOH AQP4 ARHGAP45 ARID4B ASPN ATG5 ATIC ATM ATP6AP1 ATP6V0A1 ATP6V0A2 ATP6V0A4 ATP6V0B ATP6V0C ATP6V0D1 ATP6V0D2 ATP6V0E1 ATP6V0E2 ATP6V1A ATP6V1B1 ATP6V1B2 ATP6V1C1 ATP6V1C2 ATP6V1D ATP6V1E1 ATP6V1E2 ATP6V1F ATP6V1G1 ATP6V1G2 ATP6V1G3 ATP6V1H ATRIP B2M B4GALT1 BAK1 BANK1 BAX BBC3 BCL2 BCL2L1 BCL6 BID BIRC5 BLK BLTP1 BLTP3A BMP7 BSG BST2 BTK BTLA C1QA C1QB C1QC C1R C1S C2 C3 C4A C4B C4BPA C5 C5AR1 C6 C7 C8A C8B C8G C9 CA3 CACNA1A CALCA CALCRL CALR CASC3 CASP1 CASP7 CASP8 CAST CAT CBLB CCDC3 CCL13 CCL17 CCL18 CCL19 CCL2 CCL20 CCL21 CCL26 CCL3 CCL3L1 CCL4 CCL5 CCN1 CCN2 CCR1 CCR2 CCR3 CCR4 CCR5 CCR6 CCRL2 CD14 CD163 CD19 CD1A CD1C CD1D CD2 CD200 CD22 CD24 CD244 CD247 CD27 CD274 CD28 CD36 CD38 CD4 CD40 CD40LG CD44 CD47 CD48 CD5 CD55 CD58 CD59 CD6 CD68 CD69 CD70 CD72 CD74 CD80 CD86 CD8A CDH11 CDK6 CDKN1A CDKN2A CENPE CFB CFH CFLAR CHGA CHI3L1 CHI3L2 CIITA CILP CLEC4C CLEC7A CLU CMA1 CNMD COL11A1 COL14A1 COL18A1 COL1A1 COL2A1 COL5A2 COL7A1 CORO1A CPA6 CPVL CR1 CR1L CR2 CREB1 CREBBP CREG1 CREM CRH CRP CRYAB CSF1 CSF1R CSF2 CSF3 CSGALNACT1 CST3 CSTB CTLA4 CTSA CTSB CTSD CTSG CTSK CTSL CX3CL1 CX3CR1 CXCL1 CXCL10 CXCL11 CXCL12 CXCL16 CXCL5 CXCL6 CXCL8 CXCL9 CXCR1 CXCR2 CXCR3 CXCR4 CXCR5 CXCR6 CYP11B2 CYP17A1 CYP1A1 CYTL1 DDIT3 DDR1 DDX39B DEFA3 DKK1 DLL1 DNASE1 DNASE2 DNMT1 DNMT3B DNTT DPP4 DUSP1 EDN1 EEF1A2 EGF EGFR EGR1 EIF2AK2 EIF4E ELANE ENG ENO1 ENPP1 EPO EPSTI1 EPX ERBB2 ERBB3 ESR1 ETS1 ETS2 EXOC4 F11 F2 F2R F2RL1 F3 F5 FADD FAM167A FAS FASLG FCER1G FCGR1A FCGR2A FCGR2B FCGR2C FCGR3A FCGR3B FCGRT FCRL3 FGA FGB FGF1 FGF2 FGF8 FGFR1 FLG FLNA FLT1 FLT4 FMOD FN1 FNDC1 FOLR2 FOS FOXJ1 FPR1 FSTL1 FTL FURIN GADD45A GAS6 GDF5 GDNF GFAP GHR GIMAP5 GNAQ GNRH1 GNS GOLGB1 GP1BA GP6 GPC4 GPER1 GPI GPNMB GPRIN1 GRIN2A GRIN2B GSN GSTM1 GZMB H1-0 H1-4 H2AB1 H2AB2 H2AC1 H2AC11 H2AC12 H2AC14 H2AC18 H2AC20 H2AC21 H2AC25 H2AC4 H2AC6 H2AC7 H2AJ H2AX H2AZ1 H2AZ2 H2BC1 H2BC11 H2BC12 H2BC13 H2BC14 H2BC15 H2BC17 H2BC18 H2BC21 H2BC26 H2BC3 H2BC5 H2BC9 H2BW1 H3-3A H3-4 H3-5 H3C1 H3C15 H4C1 H4C7 HAMP HAVCR2 HBB HBQ1 HCRT HDAC1 HGF HIC2 HIF1A HLA-A HLA-B HLA-C HLA-DMA HLA-DMB HLA-DOA HLA-DOB HLA-DPA1 HLA-DPB1 HLA-DQA1 HLA-DQA2 HLA-DQB1 HLA-DRA HLA-DRB1 HLA-DRB3 HLA-DRB4 HLA-DRB5 HLA-E HMGB1 HMGB2 HMOX1 HNRNPA2B1 HOXD9 HPSE HRAS HSD11B2 HSF1 HSP90AA1 HSP90AB1 HSP90B1 HSPA1A HSPA1B HSPA5 HSPA8 HSPD1 HTR2A HTRA1 ICA1 ICAM1 ICAM3 ICOS ICOSLG IDO1 IFIT1 IFIT2 IFIT3 IFNA1 IFNA2 IFNAR1 IFNB1 IFNG IFNGR1 IGF1 IGF1R IKBKB IKBKE IKZF1 IKZF3 IKZF4 IL10 IL10RA IL11 IL12A IL12B IL13 IL15 IL15RA IL16 IL17A IL17B IL17D IL17F IL17RA IL17RC IL18 IL18BP IL19 IL1A IL1B IL1RN IL2 IL20 IL21 IL22 IL22RA1 IL23A IL23R IL27 IL2RA IL3 IL32 IL33 IL33R IL34 IL37 IL4 IL4I1 IL4R IL5 IL5RA IL6 IL6R IL6ST IL7 INHBA INS IRAK1 IRF1 IRF3 IRF5 ITGA1 ITGA2B ITGAL ITGAM ITGAV ITGAX ITGB1 ITGB2 ITGB3 ITIH4 ITPA ITPR3 JAG1 JAM3 JAZF1 JCHAIN JUN KCNA3 KCTD11 KDR KIR2DL3 KIR2DS2 KIT KLRC1 KLRC2 KLRC3 KLRD1 KLRK1 KNG1 LAIR2 LAMA5 LAPTM5 LAT LCK LCN2 LECT2 LEP LGALS1 LGALS3 LGALS8 LGALS9 LILRA3 LILRB2 LPL LRBA LRG1 LRP1 LRRC18 LTA LTB LTB4R LTF LTK LY6E LY9 LY96 MACROH2A1 MACROH2A2 MAGEB2 MAP2K6 MAP2K7 MAP3K5 MAP3K8 MAPK1 MAPK14 MAPK3 MAPK8 MAPK9 MBL2 MBP MCL1 MDH1 MDK MEFV MERTK MET METAP2 MFAP4 MFGE8 MICA MICB MIF MITF MMP1 MMP12 MMP13 MMP14 MMP19 MMP2 MMP28 MMP3 MMP7 MMP8 MMP9 MNDA MOK MPO MPZ MRPL21 MRPL48 MS4A1 MS4A2 MST1R MTHFR MTOR MTR MX1 MYD88 MYO9B NAF1 NAGA NAMPT NAT2 NCAM1 NEDD8 NEDD9 NEGR1 NELFCD NELL1 NFE2L2 NFKBIA NFKBIL1 NGF NKX2-5 NLRP1 NLRP3 NOD1 NOD2 NOS2 NOS3 NOTCH1 NOTCH4 NR2C1 NR3C1 NRP1 NTN1 NTNG2 OAS1 OASL OLAH OLIG3 OSCAR OSM P2RX7 PADI2 PADI4 PARP1 PBX1 PCNA PDCD1 PDCD5 PDGFRB PDHA1 PECAM1 PENK PF4 PFN1 PGF PGK1 PHRF1 PIK3CD PIK3CG PIN1 PKM PLA2G2A PLA2G3 PLA2G4A PLA2G6 PLA2G7 PLAT PLAU PLCG2 PLG PLOD1 PLP1 PLPPR2 PLXDC2 PMP2 PMP22 PNLIP POLR1G POMC POU2AF1 PPARG PPIA PPP2CB PPT1 PRDM1 PRF1 PRG4 PRKCA PRKCD PRKCH PRKCQ PRKDC PRL PROC PROCR PROS1 PRRC2A PRTN3 PSME3 PTAFR PTEN PTGDS PTGER2 PTGER4 PTGES PTGS1 PTGS2 PTMA PTPN22 PTPRC PXK PYGM QSOX1 RAB11FIP5 RAB4A RAB5A RAC1 RAMP2 RASGRP1 RASGRP3 RC3H1 REL REN RETN RHOA RIGI RNF7 RO60 ROBO1 ROBO2 ROCK1 ROCK2 RORA RPL6 RPL7 RPLP0 RPLP1 RPLP2 RPS17 RYR1 S100A10 S100A4 S100A8 S100A9 S1PR1 S1PR2 S1PR3 SAA1 SAA2 SAG SALL3 SDC3 SDCBP SELE SELENBP1 SERPINA1 SERPINA5 SERPINB5 SERPINC1 SERPINF2 SERPING1 SERPINH1 SFRP1 SFTPD SH2B2 SH2D1A SH2D2A SIAE SIGIRR SIGLEC1 SLAMF1 SLAMF6 SLAMF7 SLC11A1 SLC15A4 SLC19A1 SLC22A4 SLC4A1 SLC5A11 SNRNP70 SNRPA SNRPB SNRPB2 SNRPC SNRPD1 SNRPD2 SNRPD3 SNRPE SNRPF SNRPN SOCS1 SOCS3 SOCS6 SP100 SPACA7 SPHK2 SPP1 SRC SSB SSRP1 SST ST6GAL1 ST6GALNAC4 STAB1 STAT1 STAT3 STAT4 STAT6 STEAP4 STIM1 STOM STX7 SUMO1 SUMO4 SYK SYVN1 TAC1 TAP2 TCIRG1 TCN2 TDP2 TEK TF TFPI TFRC TGFB1 TGFB2 TGFB3 TGFBI TGFBR1 TGFBR2 TGM2 THBS1 THBS2 THPO TIMD4 TIMELESS TIMP1 TIMP3 TIRAP TLR2 TLR3 TLR4 TLR5 TLR7 TLR8 TLR9 TNF TNFAIP1 TNFAIP3 TNFAIP6 TNFRSF10B TNFRSF10D TNFRSF11A TNFRSF11B TNFRSF12A TNFRSF13B TNFRSF13C TNFRSF14 TNFRSF17 TNFRSF1A TNFRSF1B TNFRSF25 TNFRSF4 TNFRSF6B TNFRSF9 TNFSF10 TNFSF11 TNFSF12 TNFSF13 TNFSF13B TNFSF14 TNFSF15 TNFSF4 TNIP1 TNIP3 TNPO3 TNRC6A TNXB TP53 TRAF1 TRAF5 TRAF6 TREX1 TRIM21 TRIM68 TRPV4 TTR TUBB6 TXN TYK2 TYMP UBE2L3 VAV1 VCAM1 VDR VEGFA VEGFB VEGFC VIM VIP VIPR1 VTN VWF WDFY4 WIF1 WNT1 XBP1 XKR6 XRCC1 XRCC3 XRCC4 XRCC5 XRCC6 YWHAQ ZFP36 ZNF823

Column: 12865_2014_61_MOESM8_ESM.xlsx-ITP_Cluster_Nodes-ID; 12865_2014_61_MOESM8_ESM.xlsx-ITP_Cluster_Nodes-GeneName
Genes (61): ADAMTS13 CAV1 CD24 CD4 CD40LG CD47 CD72 CD80 CD86 CEBPB CFH CREB1 CRP CTCF CTLA4 DNMT3B F2 FCER1G FCGR2A FCGR2B FCGR2C FCGR3A FCGRT FGF2 GP1BA GP6 HLA-DRB1 IFNA2 IFNG IL18 IL18BP IL1RN IL4 IL6 ITGA2B ITGAL ITGB3 JAK2 LEP LRBA LTA LYN MS4A1 NELFCD NFKB1 PF4 PLG PTPN11 S100A8 SERPINA5 STAT3 STIM1 SYK TF TGFB1 THPO TNFRSF9 TNFSF13B TRAF6 UBC VWF

Column: 12865_2014_61_MOESM3_ESM.xlsx-exp_gene_interaction_filtered-GeneSymbol
Genes (46): ALB APOB BCL2 CAT CCN1 CD86 CEBPB CLU CRYAB CXCL8 DUSP1 EGFR FOS GATA2 GSTM1 HIF1A HMOX1 HRAS HSPA1A HSPA5 HTRA1 IGF1 IL18 IL1B JUN MAPK1 MAPK14 MAPK3 MAPK8 MAPK9 MPO NFKB1 NFKBIA NGF PARP1 PGF PLA2G4A PLCG1 PRKCB PTGS2 ROBO2 SERPINB5 SERPINH1 TF TNF TRAF2

Column: 12865_2014_61_MOESM6_ESM.xlsx-SLE_GeneNodes-GeneName
Genes (493): ABCA7 ACE ACTB ACTG1 ACTN1 ACTN2 ACTN3 ACTN4 ADAR ADIPOQ ADM AGRN AIM2 ALB ALOX5 ALYREF ANP32B ANXA5 APCS APOA1 APOA4 APOB APOH AQP4 ARHGAP45 ARIH1 ATG5 ATRIP B2M BANK1 BCL2 BCL2L1 BCL6 BIRC2 BLK BLTP3A BRCA2 C1QA C1QB C1QC C1R C1S C2 C3 C4A C4B C4BPA C5 C5AR1 C6 C7 C8A C8B C8G C9 CALR CASP8 CCL17 CCL2 CCR1 CCR4 CCR5 CD19 CD1A CD1C CD1D CD22 CD24 CD247 CD27 CD274 CD28 CD38 CD4 CD40 CD40LG CD44 CD70 CD72 CD74 CD80 CD86 CD8A CDK1 CDKN1A CEBPB CFLAR CIITA CLEC4C CLTC CLU COL2A1 COL7A1 CORO1A CR1 CR1L CR2 CREM CRP CSF1 CSF2 CSF3 CTLA4 CTSG CX3CL1 CX3CR1 CXCL10 CXCL12 CXCL8 CXCR4 CYP1A1 DAND5 DDX6 DFFB DLG1 DLG4 DNASE1 DNASE1L3 DNASE2 DNMT1 DNTT DPP4 EDN1 EGFR EIF2AK2 EIF4E ELANE ENO1 ENPP1 EP300 EPO EPSTI1 ERBB2 ERBB3 ESR1 ETS1 F11 F2 F3 F5 FAM167A FAS FASLG FCER1G FCGR1A FCGR2A FCGR2B FCGR2C FCGR3A FCGR3B FOS FOXA1 FOXJ1 FYN GADD45A GAPDH GAS6 GATA2 GHR GIMAP5 GNRH1 GPI GRIN2A GRIN2B GZMB H1-0 H1-4 H2AB1 H2AB2 H2AC1 H2AC11 H2AC12 H2AC14 H2AC18 H2AC20 H2AC21 H2AC25 H2AC4 H2AC6 H2AC7 H2AJ H2AX H2AZ1 H2AZ2 H2BC1 H2BC11 H2BC12 H2BC13 H2BC14 H2BC15 H2BC17 H2BC18 H2BC21 H2BC26 H2BC3 H2BC5 H2BC9 H2BW1 H3-3A H3-4 H3-5 H3C1 H3C15 H4C1 H4C13 H4C7 HAMP HAVCR2 HDAC1 HDAC2 HDAC5 HGF HIC2 HLA-C HLA-DMA HLA-DMB HLA-DOA HLA-DOB HLA-DPA1 HLA-DPB1 HLA-DQA1 HLA-DQA2 HLA-DQB1 HLA-DRA HLA-DRB1 HLA-DRB3 HLA-DRB4 HLA-DRB5 HMGB1 HNRNPA2B1 HRAS HSP90AA1 HSP90AB1 HSP90B1 HSPA1A HSPA1B HSPA8 HSPD1 HTR4 ICA1 ICAM1 ICOS IFIT1 IFIT2 IFIT3 IFNA1 IFNAR1 IFNB1 IFNG IFNGR1 IKZF1 IKZF3 IKZF4 IL10 IL10RA IL12B IL13 IL15RA IL16 IL17A IL17F IL18 IL1RN IL2 IL21 IL23A IL27 IL2RA IL33 IL4 IL4I1 IL5RA IL6 INS INSR IRF1 IRF3 IRF5 ISG15 ITGAM ITGAX ITGB1 ITGB3 ITPR3 JAK1 JAK2 JAZF1 JCHAIN JUN KCNA3 KCNAB1 KDR KLRC1 KLRC2 KLRC3 KLRD1 KLRK1 LCK LCN2 LEF1 LGALS3 LRRC18 LTA LTF LTK LY6E LY9 LYN MACROH2A1 MACROH2A2 MAGEB2 MAP3K7 MAPK1 MAPK14 MAPK8 MBL2 MBP MEF2C MERTK MFGE8 MICA MIF MITF MMP3 MMP9 MNDA MS4A1 MS4A2 MTOR MX1 MYC MYO9B NAF1 NAGA NBN NCAM1 NEGR1 NELFCD NFE2L2 NFKB1 NGF NKX2-5 NLRP1 NOD2 NOS2 NOS3 NOTCH1 NR3C1 NTNG2 OAS1 OASL P2RX7 PAFAH1B1 PANX1 PARP1 PCNA PDCD1 PHRF1 PIK3CA PIK3CG PIK3R1 PLA2G7 PLCG1 POLR1C POLR2C POLR2K POU2AF1 POU2F1 PPARG PPP2CB PRDM1 PRF1 PRKCD PRL PROCR PROS1 PRTN3 PSME3 PTAFR PTGS2 PTPN11 PTPN22 PTPRC PXK RAB11A RAB11FIP5 RAB4A RAB5A RAD21 RASGRP1 RASGRP3 RB1 RC3H1 RELA RETN RHOA RO60 RPL7 RPLP0 RPLP1 RPLP2 SELE SH2B2 SH2D1A SIAE SIGIRR SLAMF1 SLAMF6 SLAMF7 SLC15A4 SLC4A1 SLC5A11 SMC3 SNRNP70 SNRPA SNRPB SNRPB2 SNRPC SNRPD1 SNRPD2 SNRPD3 SNRPE SNRPF SNRPN SOCS1 SOCS6 SP100 SPI1 SPP1 SPTAN1 SRC SREBF1 SRGN SSB SSRP1 ST6GAL1 STAT1 STAT3 STAT4 STAT6 SYK TAP2 TGFB1 TGFB2 TGM2 TIMD4 TLR2 TLR4 TLR5 TLR7 TLR9 TNF TNFAIP1 TNFAIP3 TNFRSF12A TNFRSF13B TNFRSF13C TNFRSF17 TNFRSF1A TNFRSF1B TNFRSF6B TNFRSF9 TNFSF10 TNFSF12 TNFSF13 TNFSF13B TNFSF4 TNIP1 TNPO3 TNRC6A TP53 TRAF2 TRAF3 TRAF6 TREX1 TRIM21 TRIM25 TRIM68 TYK2 TYROBP UBC UBE2L3 USF1 VDR VEGFA WDFY4 XBP1 XKR6 XRCC1 XRCC3 XRCC4 XRCC5 XRCC6

Column: 12865_2014_61_MOESM5_ESM.xlsx-RA_ClusteredGeneNodes-GeneName
Genes (735): A2M ABCA7 ABCB1 ABI3BP ACAN ACE ACP5 ACTB ACTG1 ADA ADA2 ADAM15 ADAM8 ADAMTS4 ADCYAP1 ADIPOQ ADM ADRB2 AGT AGTR1 AHSG AIF1 AKT1 ALB ALCAM ALDOA AMPD1 ANGPT1 ANGPTL2 ANXA1 ANXA2 ANXA5 APOA1 APOA2 APOB APOE ARHGAP45 ARID4B ASPN ATIC ATM ATP6AP1 ATP6V0A1 ATP6V0A2 ATP6V0A4 ATP6V0B ATP6V0C ATP6V0D1 ATP6V0D2 ATP6V0E1 ATP6V0E2 ATP6V1A ATP6V1B1 ATP6V1B2 ATP6V1C1 ATP6V1C2 ATP6V1D ATP6V1E1 ATP6V1E2 ATP6V1F ATP6V1G1 ATP6V1G2 ATP6V1G3 ATP6V1H B2M B4GALT1 BAK1 BANK1 BAX BBC3 BCL2 BID BIRC5 BLK BLTP1 BMP7 BMPR1A BSG BST2 BTK BTLA C1R C1S C3 C5 C5AR1 C6 C7 CA3 CALCA CALCRL CALM1 CALR CASC3 CASP7 CAST CAT CAV1 CBLB CCDC3 CCL13 CCL18 CCL19 CCL2 CCL20 CCL21 CCL26 CCL3 CCL3L1 CCL3L3 CCL4 CCL5 CCN1 CCN2 CCR1 CCR2 CCR3 CCR5 CCR6 CCRL2 CD14 CD163 CD19 CD1D CD2 CD200 CD244 CD247 CD274 CD28 CD36 CD38 CD3E CD4 CD40 CD40LG CD44 CD48 CD5 CD55 CD58 CD59 CD6 CD68 CD69 CD74 CD80 CD86 CD8A CDH11 CDK6 CDKN1A CDKN2A CEBPB CENPE CFB CFH CHGA CHI3L1 CHI3L2 CIITA CILP CLEC7A CMA1 CNMD COL11A1 COL14A1 COL18A1 COL1A1 COL1A2 COL2A1 COL5A2 CPA6 CPVL CREB1 CREG1 CRH CRP CSF1 CSF1R CSF2 CSF3 CSTB CTLA4 CTNNB1 CTSA CTSB CTSD CTSK CTSL CX3CL1 CX3CR1 CXCL1 CXCL10 CXCL11 CXCL12 CXCL16 CXCL5 CXCL6 CXCL8 CXCL9 CXCR1 CXCR2 CXCR3 CXCR4 CXCR5 CXCR6 CYCS CYP11B2 CYP17A1 CYP1A1 CYTL1 DAND5 DDIT3 DDR1 DDX39B DKK1 DLG1 DLL1 DNAJC3 DNASE2 DNMT3B DPP4 DUSP1 EEF1A2 EGF EGFR EGR1 ELANE ENAM ENG ENO1 EP300 EPO EPX ERBB2 ESR1 ETS1 ETS2 EXOC4 F2 F2R F2RL1 F3 FADD FAS FASLG FBLN5 FCGR2A FCGR2B FCGR3A FCGR3B FCRL3 FGA FGB FGF1 FGF2 FGF8 FGFR1 FLG FLNA FLT1 FLT4 FMOD FN1 FNDC1 FOLR2 FOS FPR1 FSTL1 FTL FURIN FYN GAS6 GDF5 GNAQ GNB1 GNB4 GNG2 GNS GOLGB1 GORASP2 GPC4 GPER1 GPI GPNMB GPRIN1 GRB2 GRK2 GSN GSTM1 GZMB H1-0 HAVCR2 HBB HCST HDAC1 HGF HIF1A HLA-A HLA-B HLA-C HLA-DMA HLA-DMB HLA-DOA HLA-DOB HLA-DPA1 HLA-DPB1 HLA-DQA1 HLA-DQA2 HLA-DQB1 HLA-DRA HLA-DRB1 HLA-DRB3 HLA-DRB4 HLA-E HMGB1 HMGB2 HMOX1 HNRNPA2B1 HOXD9 HPSE HRAS HSD11B2 HSF1 HSP90B1 HSPA1A HSPA1B HSPA5 HSPA8 HSPD1 HTR2A HTRA1 ICAM1 ICOS IDO1 IFNB1 IFNG IGF1 IGF1R IKBKB IKBKE IKBKG IL10 IL10RA IL11 IL13 IL15 IL16 IL17A IL17B IL17D IL17F IL17RA IL17RB IL17RC IL18 IL18BP IL19 IL1A IL1B IL1RN IL2 IL20 IL20RA IL21 IL22 IL22RA1 IL23A IL23R IL27 IL2RA IL3 IL32 IL33R IL34 IL37 IL4 IL4R IL5 IL6 IL6R IL6ST IL7 INHBA IRAK1 IRF5 ITGA1 ITGAL ITGAM ITGAV ITGB1 ITGB2 ITIH4 ITPA JAG1 JAK2 JAM3 JUN KCNAB1 KCNMA1 KCTD11 KDR KIR2DL3 KIR2DS2 KIT KLRC1 KLRC2 KLRC3 KLRD1 KLRK1 KNG1 LAIR2 LAMA5 LAPTM5 LAT LCK LCN2 LECT2 LEP LGALS1 LGALS3 LGALS8 LGALS9 LILRA3 LILRB2 LPL LRG1 LRP1 LTA LTB LTB4R LTF MAGOH MAP2K6 MAP2K7 MAP3K5 MAP3K8 MAPK1 MAPK14 MAPK3 MAPK8 MAPK9 MBL2 MCL1 MDH1 MDK MEF2C MEFV MET METAP2 MFAP4 MICA MICB MIF MMP1 MMP12 MMP13 MMP14 MMP19 MMP2 MMP28 MMP3 MMP7 MMP8 MMP9 MNDA MOK MPO MRC2 MRPL21 MRPL48 MS4A1 MST1R MT-CO2 MTHFR MTOR MTR MYC MYD88 MYO9B NAMPT NAT2 NCBP2 NEDD8 NEDD9 NELL1 NFIC NFKB1 NFKBIA NFKBIL1 NGF NLRP1 NLRP3 NOD1 NOD2 NOS2 NOTCH1 NOTCH4 NR2C1 NR3C1 NRP1 NTN1 OLAH OLIG3 OSCAR OSM P2RX7 PADI2 PADI4 PANX1 PARP1 PBX1 PCK2 PDCD1 PDCD5 PDGFRB PDZK1 PECAM1 PENK PFN1 PGF PGK1 PIK3CA PIK3CD PIK3CG PIN1 PKM PLA2G2A PLA2G3 PLA2G4A PLA2G6 PLAT PLAU PLCG1 PLCG2 PLG PLOD1 PLPPR2 PLXDC2 PNLIP POLR1G POMC PPARG PPIA PPP2CA PPT1 PRF1 PRG4 PRKCA PRKCD PRKCH PRKCQ PRKDC PRL PROC PRRC2A PRTN3 PSMA1 PSMD2 PTEN PTGER2 PTGER4 PTGES PTGS1 PTGS2 PTMA PTPN22 PTPN6 PTPRC PYGM QSOX1 RAB4A RAC1 RAMP2 RAN REL REN RETN RHOA RIGI RNF7 ROBO1 ROBO2 ROCK1 ROCK2 RORA RPL6 RPL7 RPS17 RYR1 S100A10 S100A4 S100A8 S100A9 S1PR1 S1PR2 S1PR3 SAA1 SAA2 SAG SALL3 SCARB1 SDC1 SDC3 SDCBP SERPINA1 SERPINB5 SERPINC1 SERPINF2 SERPING1 SERPINH1 SFRP1 SFTPD SH2D2A SH3GL2 SHC1 SIAE SIGIRR SIGLEC1 SLC11A1 SLC19A1 SLC22A4 SMAD3 SMAD4 SNRPA SNRPD1 SOCS3 SP100 SP3 SPACA7 SPHK2 SPI1 SPP1 SRC SRRM1 SSB SST STAB1 STAT1 STAT3 STAT4 STAT6 STEAP4 STOM STX7 SUMO1 SUMO4 SUZ12 SYK SYVN1 TAC1 TAP2 TCIRG1 TCN2 TEK TF TFAP2A TFPI TFRC TGFB1 TGFB2 TGFB3 TGFBI TGFBR1 TGFBR2 THBS1 THBS2 THPO TIMELESS TIMP1 TIMP3 TIRAP TLR2 TLR3 TLR4 TLR7 TLR8 TLR9 TMED2 TNF TNFAIP3 TNFAIP6 TNFRSF10B TNFRSF10D TNFRSF11A TNFRSF11B TNFRSF14 TNFRSF17 TNFRSF1A TNFRSF1B TNFRSF25 TNFRSF4 TNFRSF6B TNFRSF9 TNFSF10 TNFSF11 TNFSF12 TNFSF13 TNFSF13B TNFSF14 TNFSF15 TNFSF4 TNIP1 TNIP3 TNXB TP53 TRAF1 TRAF2 TRAF5 TRAF6 TRIM21 TRPV4 TTR TXN TYMP TYROBP UBC UBE2I UBE3A VAV1 VCAM1 VDR VEGFA VEGFB VEGFC VIM VIP VIPR1 VTN WIF1 WNT1 YWHAZ ZFP36 ZNF823

Column: 12865_2014_61_MOESM7_ESM.xlsx-GBS_GeneNodes-ID
Genes (91): ALB ANXA3 APOA4 APOE CACNA1A CASP1 CCL2 CD14 CD4 CREB1 CREBBP CRYAB CSGALNACT1 CST3 CSTB CTSB CXCL10 CXCR3 DAND5 DEFA3 DYNLL2 EP300 FAS FCGR2A FCGR3A FCGR3B FOS FOXA1 GDNF GFAP GNG2 HBQ1 HCRT HDAC1 HLA-DRB1 HMGB2 ICAM3 ICOS ICOSLG IFNA2 IFNB1 IFNG IL10 IL12A IL12B IL1B IL23A ITGB2 JUN KCNMA1 LTF LY96 MAPK1 MAPK3 MBL2 MBP MIF MMP2 MMP9 MPZ MUC1 NFKB1 NOS2 PDCD1 PDHA1 PIK3R1 PLP1 PMP2 PMP22 PRKCB PTGDS PTGS2 SELENBP1 SH2D2A SLC11A1 SP2 SRC ST6GALNAC4 STAT1 TDP2 TFAP2A TGFB1 TLR2 TLR4 TLR9 TNF TNFRSF1B TRAF6 TTR TUBB6 YWHAQ

Column: 12865_2014_61_MOESM7_ESM.xlsx-GBS_GeneNodes-GeneName
Genes (90): ALB ANXA3 APOA4 APOE CACNA1A CASP1 CCL2 CD14 CD4 CREB1 CREBBP CRYAB CSGALNACT1 CST3 CSTB CTSB CXCL10 CXCR3 DAND5 DEFA3 DYNLL2 EP300 FAS FCGR2A FCGR3A FCGR3B FOS FOXA1 GDNF GFAP GNG2 HBQ1 HDAC1 HLA-DRB1 HMGB2 ICAM3 ICOS ICOSLG IFNA2 IFNB1 IFNG IL10 IL12A IL12B IL1B IL23A ITGB2 JUN KCNMA1 LTF LY96 MAPK1 MAPK3 MBL2 MBP MIF MMP2 MMP9 MPZ MUC1 NFKB1 NOS2 PDCD1 PDHA1 PIK3R1 PLP1 PMP2 PMP22 PRKCB PTGDS PTGS2 SELENBP1 SH2D2A SLC11A1 SP2 SRC ST6GALNAC4 STAT1 TDP2 TFAP2A TGFB1 TLR2 TLR4 TLR9 TNF TNFRSF1B TRAF6 TTR TUBB6 YWHAQ

Column: 12865_2014_61_MOESM2_ESM.xlsx-RA_gene_uniprot_source_pubmed_c-GeneName
Genes (660): A2M ABCA7 ABCB1 ABI3BP ACAN ACE ACP5 ACTB ACTG1 ADA ADA2 ADAM15 ADAM8 ADAMTS4 ADCYAP1 ADIPOQ ADM ADRB2 AGT AGTR1 AHSG AIF1 AKT1 ALB ALDOA AMPD1 ANGPT1 ANGPTL2 ANXA1 ANXA2 ANXA5 APOA2 APOE ARHGAP45 ARID4B ASPN ATIC ATM ATP6AP1 ATP6V0A1 ATP6V0A2 ATP6V0A4 ATP6V0B ATP6V0C ATP6V0D1 ATP6V0D2 ATP6V0E1 ATP6V0E2 ATP6V1A ATP6V1B1 ATP6V1B2 ATP6V1C1 ATP6V1C2 ATP6V1D ATP6V1E1 ATP6V1E2 ATP6V1F ATP6V1G1 ATP6V1G2 ATP6V1G3 ATP6V1H B4GALT1 BAK1 BANK1 BAX BBC3 BCL2 BID BIRC5 BLK BLTP1 BMP7 BSG BST2 BTK BTLA C1S C3 C5 C5AR1 C6 CA3 CALCA CALCRL CALR CASC3 CASP7 CAST CAT CBLB CCDC3 CCL13 CCL18 CCL19 CCL2 CCL20 CCL21 CCL26 CCL3 CCL3L1 CCL3L3 CCL4 CCL5 CCN1 CCN2 CCR1 CCR2 CCR3 CCR5 CCR6 CCRL2 CD14 CD163 CD19 CD1D CD2 CD200 CD244 CD274 CD28 CD36 CD38 CD4 CD40 CD40LG CD44 CD48 CD5 CD55 CD58 CD59 CD6 CD68 CD69 CD74 CD80 CD86 CD8A CDH11 CDK6 CDKN1A CDKN2A CENPE CFB CFH CHGA CHI3L1 CHI3L2 CIITA CILP CLEC7A CMA1 CNMD COL11A1 COL14A1 COL18A1 COL1A1 COL2A1 COL5A2 CPA6 CPVL CREB1 CREG1 CRH CRP CSF1 CSF1R CSF2 CSF3 CSTB CTLA4 CTSA CTSB CTSD CTSK CTSL CX3CL1 CX3CR1 CXCL1 CXCL10 CXCL11 CXCL12 CXCL16 CXCL5 CXCL6 CXCL8 CXCL9 CXCR1 CXCR2 CXCR3 CXCR4 CXCR5 CXCR6 CYP11B2 CYP17A1 CYP1A1 CYTL1 DDIT3 DDR1 DDX39B DKK1 DLL1 DNASE2 DNMT3B DPP4 DUSP1 EEF1A2 EGF EGFR EGR1 ELANE ENG ENO1 EPO EPX ERBB2 ESR1 ETS2 EXOC4 F2 F2R F2RL1 F3 FADD FAS FASLG FCGR2A FCGR2B FCGR3A FCGR3B FCRL3 FGA FGB FGF1 FGF2 FGF8 FGFR1 FLG FLNA FLT1 FLT4 FMOD FN1 FNDC1 FOLR2 FOS FPR1 FSTL1 FTL FURIN GAS6 GDF5 GNAQ GNS GOLGB1 GPC4 GPER1 GPI GPNMB GPRIN1 GSN GSTM1 GZMB H1-0 HAVCR2 HBB HDAC1 HGF HIF1A HLA-A HLA-B HLA-C HLA-DMA HLA-DMB HLA-DOA HLA-DOB HLA-DPA1 HLA-DPB1 HLA-DQA1 HLA-DQA2 HLA-DQB1 HLA-DRA HLA-DRB1 HLA-DRB3 HLA-DRB4 HLA-E HMGB1 HMGB2 HMOX1 HNRNPA2B1 HOXD9 HPSE HRAS HSD11B2 HSF1 HSP90B1 HSPA1A HSPA1B HSPA5 HSPA8 HSPD1 HTR2A HTRA1 ICAM1 ICOS IDO1 IFNB1 IFNG IGF1 IGF1R IKBKB IKBKE IL10 IL10RA IL11 IL13 IL15 IL16 IL17A IL17B IL17D IL17F IL17RA IL17RC IL18 IL18BP IL19 IL1A IL1B IL1RN IL2 IL20 IL21 IL22 IL22RA1 IL23A IL23R IL27 IL2RA IL3 IL32 IL33R IL34 IL37 IL4 IL4R IL5 IL6 IL6R IL6ST IL7 INHBA IRAK1 IRF5 ITGA1 ITGAL ITGAV ITGB1 ITGB2 ITIH4 ITPA JAG1 JAM3 JUN KCTD11 KDR KIR2DL3 KIR2DS2 KIT KLRC1 KLRC2 KLRC3 KLRD1 KLRK1 KNG1 LAIR2 LAMA5 LAPTM5 LAT LCK LCN2 LECT2 LEP LGALS1 LGALS3 LGALS8 LGALS9 LILRA3 LILRB2 LPL LRG1 LRP1 LTA LTB LTB4R LTF MAP2K6 MAP2K7 MAP3K5 MAP3K8 MAPK1 MAPK14 MAPK3 MAPK8 MAPK9 MBL2 MCL1 MDH1 MDK MEFV MET METAP2 MFAP4 MICA MICB MIF MMP1 MMP12 MMP13 MMP14 MMP19 MMP2 MMP28 MMP3 MMP7 MMP8 MMP9 MNDA MOK MPO MRPL21 MRPL48 MS4A1 MST1R MTHFR MTOR MTR MYD88 MYO9B NAMPT NAT2 NEDD8 NEDD9 NELL1 NFKBIA NFKBIL1 NGF NLRP1 NLRP3 NOD1 NOD2 NOS2 NOTCH1 NOTCH4 NR2C1 NR3C1 NRP1 NTN1 OLAH OLIG3 OSCAR OSM P2RX7 PADI2 PADI4 PARP1 PBX1 PDCD1 PDCD5 PDGFRB PECAM1 PENK PFN1 PGF PGK1 PIK3CD PIK3CG PIN1 PKM PLA2G2A PLA2G3 PLA2G4A PLA2G6 PLAT PLAU PLCG2 PLG PLOD1 PLPPR2 PLXDC2 PNLIP POLR1G POMC PPARG PPIA PPT1 PRF1 PRG4 PRKCA PRKCD PRKCH PRKCQ PRKDC PRL PROC PRRC2A PTEN PTGER2 PTGER4 PTGES PTGS1 PTGS2 PTMA PTPN22 PTPRC PYGM QSOX1 RAB4A RAC1 RAMP2 REL REN RETN RIGI RNF7 ROBO1 ROBO2 ROCK1 ROCK2 RORA RPL6 RPL7 RPS17 RYR1 S100A10 S100A4 S100A8 S100A9 S1PR1 S1PR2 S1PR3 SAA1 SAA2 SAG SALL3 SDC3 SDCBP SERPINA1 SERPINB5 SERPINC1 SERPINF2 SERPING1 SERPINH1 SFRP1 SFTPD SH2D2A SIAE SIGIRR SIGLEC1 SLC11A1 SLC19A1 SLC22A4 SNRPA SNRPD1 SOCS3 SP100 SPACA7 SPHK2 SPP1 SRC SSB SST STAB1 STAT1 STAT3 STAT4 STAT6 STEAP4 STOM STX7 SUMO1 SUMO4 SYK SYVN1 TAC1 TAP2 TCIRG1 TCN2 TEK TF TFPI TFRC TGFB1 TGFB2 TGFB3 TGFBI TGFBR1 TGFBR2 THBS1 THBS2 THPO TIMELESS TIMP1 TIMP3 TIRAP TLR2 TLR3 TLR4 TLR7 TLR8 TLR9 TNF TNFAIP3 TNFAIP6 TNFRSF10B TNFRSF10D TNFRSF11A TNFRSF11B TNFRSF14 TNFRSF17 TNFRSF1A TNFRSF1B TNFRSF25 TNFRSF4 TNFRSF6B TNFRSF9 TNFSF10 TNFSF11 TNFSF12 TNFSF13 TNFSF13B TNFSF14 TNFSF15 TNFSF4 TNIP1 TNIP3 TNXB TP53 TRAF1 TRAF5 TRAF6 TRIM21 TRPV4 TTR TXN TYMP VAV1 VCAM1 VDR VEGFA VEGFB VEGFC VIM VIP VIPR1 VTN WIF1 WNT1 ZFP36 ZNF823

Column: 12865_2014_61_MOESM2_ESM.xlsx-SLE-GeneName
Genes (425): ABCA7 ACE ACTN1 ACTN2 ACTN3 ACTN4 ADAR ADIPOQ ADM AGRN AIM2 ALB ALOX5 ALYREF ANP32B ANXA5 APCS APOA4 APOB APOH AQP4 ARHGAP45 ATG5 ATRIP B2M BANK1 BCL2 BCL2L1 BCL6 BLK BLTP3A C1QA C1QB C1QC C1R C1S C2 C3 C4A C4B C4BPA C5 C5AR1 C6 C7 C8A C8B C8G C9 CALR CASP8 CCL17 CCL2 CCR1 CCR4 CCR5 CD19 CD1A CD1C CD1D CD22 CD24 CD247 CD27 CD274 CD28 CD38 CD4 CD40 CD40LG CD44 CD70 CD72 CD80 CD86 CD8A CDKN1A CFLAR CIITA CLEC4C CLU COL2A1 COL7A1 CORO1A CR1 CR1L CR2 CREM CRP CSF1 CSF2 CSF3 CTLA4 CTSG CX3CL1 CX3CR1 CXCL10 CXCL12 CXCL8 CXCR4 CYP1A1 DNASE1 DNASE1L3 DNASE2 DNMT1 DNTT DPP4 EDN1 EGFR EIF2AK2 EIF4E ELANE ENO1 ENPP1 EPO EPSTI1 ERBB2 ERBB3 ESR1 ETS1 F11 F2 F3 F5 FAM167A FAS FASLG FCER1G FCGR1A FCGR2A FCGR2B FCGR2C FCGR3A FCGR3B FOXJ1 GADD45A GAS6 GHR GIMAP5 GNRH1 GPI GRIN2A GRIN2B GZMB H1-0 H1-4 H2AB1 H2AB2 H2AC1 H2AC11 H2AC12 H2AC14 H2AC18 H2AC20 H2AC21 H2AC25 H2AC4 H2AC6 H2AC7 H2AJ H2AX H2AZ1 H2AZ2 H2BC1 H2BC11 H2BC12 H2BC13 H2BC14 H2BC15 H2BC17 H2BC18 H2BC21 H2BC26 H2BC3 H2BC5 H2BC9 H2BW1 H3-3A H3-4 H3-5 H3C1 H3C15 H4C1 H4C13 H4C7 HAMP HAVCR2 HGF HIC2 HLA-C HLA-DMA HLA-DMB HLA-DOA HLA-DOB HLA-DPA1 HLA-DPB1 HLA-DQA1 HLA-DQA2 HLA-DQB1 HLA-DRA HLA-DRB1 HLA-DRB3 HLA-DRB4 HLA-DRB5 HMGB1 HNRNPA2B1 HSP90AA1 HSP90AB1 HSP90B1 HSPA1A HSPA1B HSPA8 HSPD1 HTR4 ICA1 ICAM1 ICOS IFIT1 IFIT2 IFIT3 IFNA1 IFNAR1 IFNB1 IFNG IFNGR1 IKZF1 IKZF3 IKZF4 IL10 IL10RA IL12B IL13 IL15RA IL16 IL17A IL18 IL1RN IL2 IL21 IL23A IL27 IL2RA IL33 IL4 IL4I1 IL5RA IL6 INS IRF1 IRF3 IRF5 ITGAM ITGAX ITGB1 ITGB3 ITPR3 JAZF1 JCHAIN KCNA3 KDR KLRC1 KLRC2 KLRC3 KLRD1 KLRK1 LCK LCN2 LGALS3 LRRC18 LTA LTF LTK LY6E LY9 MACROH2A1 MACROH2A2 MAGEB2 MAPK1 MAPK14 MBL2 MBP MERTK MFGE8 MICA MIF MITF MMP3 MMP9 MNDA MS4A1 MS4A2 MTOR MX1 MYO9B NAF1 NAGA NCAM1 NEGR1 NELFCD NFE2L2 NGF NKX2-5 NLRP1 NOD2 NOS2 NOS3 NOTCH1 NR3C1 NTNG2 OAS1 OASL P2RX7 PARP1 PCNA PDCD1 PHRF1 PIK3CG PLA2G7 POU2AF1 PPARG PPP2CB PRDM1 PRF1 PRKCD PRL PROCR PROS1 PRTN3 PSME3 PTAFR PTGS2 PTPN22 PTPRC PXK RAB11FIP5 RAB4A RAB5A RASGRP1 RASGRP3 RC3H1 RETN RHOA RO60 RPL7 RPLP0 RPLP1 RPLP2 SELE SH2B2 SH2D1A SIAE SIGIRR SLAMF1 SLAMF6 SLAMF7 SLC15A4 SLC4A1 SLC5A11 SNRNP70 SNRPA SNRPB SNRPB2 SNRPC SNRPD1 SNRPD2 SNRPD3 SNRPE SNRPF SNRPN SOCS1 SOCS6 SP100 SPP1 SSB SSRP1 ST6GAL1 STAT1 STAT4 STAT6 SYK TAP2 TGFB1 TGFB2 TGM2 TIMD4 TLR2 TLR4 TLR5 TLR7 TLR9 TNF TNFAIP1 TNFAIP3 TNFRSF12A TNFRSF13B TNFRSF13C TNFRSF17 TNFRSF1A TNFRSF1B TNFRSF6B TNFRSF9 TNFSF10 TNFSF12 TNFSF13 TNFSF13B TNFSF4 TNIP1 TNPO3 TNRC6A TP53 TREX1 TRIM21 TRIM68 TYK2 UBE2L3 VDR VEGFA WDFY4 XBP1 XKR6 XRCC1 XRCC3 XRCC4 XRCC5 XRCC6

Column: 12865_2014_61_MOESM2_ESM.xlsx-ITP-GeneName
Genes (49): ADAMTS13 CD24 CD4 CD40LG CD47 CD72 CD80 CD86 CFH CRP CTLA4 DNMT3B FCER1G FCGR2A FCGR2B FCGR2C FCGR3A FCGRT FGF2 GP1BA GP6 HLA-DRB1 IFNA2 IFNG IL18 IL18BP IL1RN IL4 IL6 ITGA2B ITGAL ITGB3 LEP LRBA LTA MS4A1 NELFCD PF4 PLG S100A8 SERPINA5 STIM1 SYK TF TGFB1 THPO TNFRSF9 TNFSF13B VWF

Column: 12865_2014_61_MOESM2_ESM.xlsx-GBS-GeneName
Genes (72): ALB ANXA3 APOA4 APOE CACNA1A CASP1 CCL2 CD14 CD4 CREB1 CREBBP CRYAB CSGALNACT1 CST3 CTSB CXCL10 CXCR3 DEFA3 FAS FCGR2A FCGR3A FCGR3B FOS GDNF GFAP HBQ1 HCRT HLA-DRB1 HMGB2 ICAM3 ICOS ICOSLG IFNA2 IFNB1 IFNG IL10 IL12A IL12B IL1B IL23A JUN LTF LY96 MBL2 MBP MIF MMP2 MMP9 MPZ NOS2 PDCD1 PDHA1 PLP1 PMP2 PMP22 PTGDS PTGS2 SELENBP1 SH2D2A SLC11A1 ST6GALNAC4 STAT1 TDP2 TGFB1 TLR2 TLR4 TLR9 TNF TNFRSF1B TTR TUBB6 YWHAQ
